Gene lists read by software from the paper's tables and supplementary files (Rummagene). Names were converted to human gene symbols, whatever the organism studied; row order is not kept.

Genes (21): AIDA CALN1 CD72 CDC20 CDC45 CNN3 DOCK1 GADD45A GPR65 H3C8 HCK IL7R LILRB2 LY86 NT5E PIK3CG PLK1 PTPN14 RUNX2 STON2 TCL1A
Column: 12672_2022_Article_480.nxml--Gene_symbol
Caption: HuGene-1_0-st-v1 chip. The hierarchical clustering analysis of data from all patients revealed 136 DEGs; 6**2**  Differentially expressed genes (DEG)CNN3STON2CALN1RUNX2DOCK1GADD45ACDC45HIST1H3GCDC20PLK1PTPN14AIDAHCKLY86CD72GPR65PIK3CGLILRB2IL7RNT5ETCL1A

Paper: PMC9023642
